Paper: PMC7063414
Gene lists read by software from the paper's tables and supplementary files (Rummagene). Names were converted to human gene symbols, whatever the organism studied; row order is not kept.

Column: main.nxml--Genes
Caption: of SCID is helpful for the clinicians to narrow down on certain genetic defects [**Table 1**]  Broad classification of severe combined immunodeficiency (SCID) based on flow cytometryRAG1/RAG2DCLRE1CPRKDCAK2ADALIG4NHEJ1
Genes (7): CORO1A, IL7R, IL2RA, JAK3, PTPRC, IL2RG, CD3D

Column: main.nxml--Genes_1
Genes (6): PRKDC, NHEJ1, ADA, AK2, DCLRE1C, LIG4
